Paper: PMC9078765
Gene lists read by software from the paper's tables and supplementary files (Rummagene). Names were converted to human gene symbols, whatever the organism studied; row order is not kept.

Column: ECAM2022-9862733.nxml--Target
Caption: for PAH intervention, and PARP1, BCL2, Bax, and TNF were also relatively important targets (**Table 4**)  Core target of Tripterygium wilfordiiCASP3PARP1BCL2BAXTNF
Genes (5): BAX, BCL2, CASP3, PARP1, TNF
